Paper: PMC9491006 (part 3 of 3)
Gene lists read by software from the paper's tables and supplementary files (Rummagene). Names were converted to human gene symbols, whatever the organism studied; row order is not kept.

Column: 13148_2022_1333_MOESM11_ESM.xlsx-Genelist_of_DhMRs-Unnamed_5
Caption: cancer and urothelial carcinomas (Fig. 3A and Additional file 5: Fig. S5A, Additional file **11**)  Additional file11: Table S3. The signatures of tissue hypo or hyper signatures
Genes (1071): AACS, ABAT, ABCA13, ABCA3, ABCC6, ABCG2, ABLIM2, ABTB1, ABTB3, ACACA, ACACB, ACAD10, ACAP2, ACAP3, ACER1, ACP3, ACSBG2, ACVR2A, ADAM12, ADAM17, ADAMTS12, ADAMTS14, ADAP1, ADARB1, ADARB2, ADCK1, ADCK5, ADCY1, ADCYAP1R1, ADGRA1, ADGRB1, ADGRE1, ADGRE3, ADGRG1, ADGRG5, ADNP, ADPGK, ADRB1, ADTRP, AFDN, AFF3, AGAP1, AGAP2, AGPAT4, AHCTF1, AHCYL1, AJAP1, AK5, AK8, AKR1B1, ALDH3B2, ALMS1, ALOX5, ALPK2, ALX4, AMACR, AMIGO3, ANAPC5, ANKDD1A, ANKRD12, ANKRD16, ANKRD24, ANO7, ANPEP, AOAH, AP1M2, AP1S3, AP3B2, AP3S1, APBA2, APBA3, APOBR, ARG2, ARHGAP22, ARHGAP40, ARHGAP8, ARHGDIG, ARHGEF16, ARHGEF38, ARHGEF4, ARID4B, ARMC6, ART1, ASAP1, ASAP2, ASGR1, ASGR2, ASRGL1, ASS1, ATP10B, ATP12A, ATP1A2, ATP2A1, ATP2B2, ATP8A2, ATXN10, AXIN1, B3GALT6, B3GNT3, B4GALNT4, BAIAP2L1, BAIAP3, BCAM, BCO1, BEND3, BEND4, BFSP2, BICD1, BMP6, BMPR1B, BPI, BPIFB2, BPIFB3, BPIFB4, BPIFB6, BRD3, BRD9, BSPH1, BST1, BTBD2, BTBD9, BZW2, C10orf143, C10orf90, C17orf67, C1QB, C1QTNF12, C1QTNF3, C2CD4C, C2orf69, C3orf22, C3orf49, CABLES2, CACNB4, CACNG2, CACNG4, CALM2, CALML5, CALY, CAMK2B, CAMKK2, CAMSAP3, CANX, CAPN5, CAPN9, CAPRIN1, CARD11, CASKIN1, CASP10, CASP14, CASP8AP2, CASQ1, CATSPERD, CCDC125, CCDC127, CCDC152, CCDC77, CCL17, CCN4, CCNJL, CD2AP, CD300A, CD5, CDC27, CDC42BPB, CDH22, CDH4, CDH5, CDK7, CDYL2, CEACAM20, CELF4, CELF5, CEP120, CEP170B, CERS1, CERS4, CES5A, CFAP99, CHCHD6, CHD5, CHD6, CHD7, CHIC2, CHKA, CHRNB3, CHST10, CHST8, CIB3, CIITA, CIMAP1D, CKAP4, CKAP5, CLCC1, CLCF1, CLCN7, CLDN14, CLEC17A, CLIC5, CLMN, CLPTM1L, CLSTN1, CLTC, CLUH, CMBL, CMKLR1, CMTM8, CNDP2, CNOT10, COG2, COL11A2, COL14A1, COL22A1, COL26A1, COL5A3, COPE, CORO1B, COX16, CPAMD8, CPD, CPN2, CPT1C, CPTP, CPZ, CREBBP, CRHR2, CRMP1, CROCC, CRTAC1, CRTAM, CRYBB1, CSAD, CSNK1G2, CST11, CST7, CTNND2, CXCL16, CYB5D2, CYP20A1, CYP2D6, CYP4F3, DAPK1, DAZAP1, DCAF4, DCAF5, DCHS1, DCTN1, DCXR, DDHD1, DDX51, DDX52, DEFA6, DEFB116, DEFB119, DEGS2, DENND11, DENND5A, DEPDC5, DEUP1, DGKG, DHCR7, DISC1, DLGAP2, DLL3, DNAAF5, DNAJC5, DNASE1L2, DNM1, DNM2, DNMT3A, DOCK10, DOCK9, DOP1B, DOT1L, DPH7, DPP6, DPYSL4, DRC7, DSCAM, DTHD1, DTX1, DUSP22, DYNC2H1, EEF1A2, EEFSEC, EFCAB11, EFCAB6, EFNA2, EFNB3, EFR3A, EHD4, EHMT2, EIF2AK2, EIF3B, EIF3E, EIF3I, ELAVL3, ELFN2, ELK4, ELN, ELOVL2, ELSPBP1, EMB, ENPEP, ENTPD5, ENTPD8, EPG5, EPHA4, EPHB6, EPN1, EPPIN, EPS8L2, ERCC3, ERG, ERICH3, ESPNL, ESRRB, EVC2, EVI5L, EXOC4, EYA3, F2R, FABP5, FAM117B, FAM13C, FAM149A, FAM163A, FAM167A, FAM184B, FAM222A, FAM241A, FAM3D, FAM47E, FAR2, FBLN2, FBN3, FBXL3, FBXO28, FBXO36, FBXO42, FBXW11, FCER2, FECH, FFAR2, FGF3, FGFR3, FHIP1A, FKBP8, FNIP2, FOXN4, FRMD1, FRMPD2, FSCN2, G3BP2, GABBR2, GABRA5, GABRG3, GABRR3, GAK, GALNT3, GALNT7, GALR1, GATAD2A, GCNT2, GDF1, GEM, GET4, GFPT1, GFPT2, GGA2, GIT1, GJB1, GLCE, GMDS, GMEB1, GMPPB, GMPR, GNA15, GNPTG, GOLM1, GOLPH3L, GP1BB, GP2, GPAT4, GPR15LG, GPR35, GPR39, GPRIN2, GPT, GRAMD2A, GRAMD4, GRB2, GREB1, GREM2, GRID1, GRIN1, GRIN2A, GRM4, GSE1, GSG1L, GSK3B, GTF2H3, GZMM, H2BC5, HAO1, HBS1L, HCN2, HCRTR2, HDGFL2, HDLBP, HECTD2, HECTD4, HERC1, HES2, HEXD, HGSNAT, HHLA1, HIF3A, HIVEP1, HIVEP3, HLA-DMB, HLCS, HMGXB3, HNF1A, HNF4A, HOOK3, HPN, HROB, HS3ST4, HSF2BP, HSH2D, HYDIN, IFFO1, IFITM10, IFT80, IGF2, IGFN1, IGHMBP2, IGSF21, IGSF22, IGSF9B, IL10RB, IL12RB1, IL27, IL2RA, IL40, IL4I1, INHBB, INMT, INO80, INS-IGF2, INTS7, INTS8, INTS9, IPCEF1, IQANK1, IQGAP2, ISM2, ITGAM, ITGB2, ITIH3, JAG2, JAKMIP1, JAKMIP2, JAKMIP3, JOSD2, JRK, KANK4, KCNC2, KCNG2, KCNIP1, KCNJ6, KCNK1, KCNMB4, KCNN4, KCP, KCTD1, KDM4B, KDM5A, KIAA0319, KIAA0825, KIF17, KIF1A, KIF27, KLHL14, KLHL26, KLK1, KLK10, KLK11, KLK15, KLK2, KLK3, KLK4, KLK5, KLK6, KPNA3, KPNA7, KRT77, KSR2, LAT2, LBH, LCK, LCMT1, LCP1, LGALS2, LGALS4, LHFPL7, LIFR, LIN54, LIN7A, LLGL2, LMNB1, LMO1, LNPEP, LNPK, LOC728392, LONP2, LOXHD1, LOXL4, LPA, LRG1, LRP3, LRRC26, LRRC45, LRRC74A, LSP1, LUC7L3, LYPLA1, LYST, MACC1, MAEA, MAG, MAK, MAP2K3, MAPK15, MAPRE3, MAPT, MARK4, MARVELD3, MATK, MAVS, MB, MBP, MC1R, MCF2L, MCM8, MCU, MCUB, MDH1B, ME3, MED13L, MED27, MEGF8, MEIS3, MEMO1, MEX3B, MFNG, MFSD8, MGAM, MGAT4A, MICU2, MINAR1, MIOX, MLF1, MLLT1, MLXIPL, MMP25, MMS19, MOCS2, MON2, MPI, MPPED1, MROH1, MROH5, MRPL44, MRPS35, MSH4, MSMB, MTMR12, MTOR, MTPAP, MTUS2, MTX3, MUC16, MUC2, MUC6, MYBPC2, MYC, MYEOV, MYH10, MYH14, MYO10, MYO5B, MYO7B, MYOM2, NAA35, NATD1, NBL1, NBPF1, NCAPD3, NCF4, NCK2, NDOR1, NDUFB7, NEDD4L, NELFA, NELFB, NETO1, NFE2, NFIB, NFIX, NGEF, NHEJ1, NICOL1, NIPA2, NKD2, NKG7, NLGN2, NLK, NLRC3, NLRP1, NNMT, NOC2L, NOC4L, NOS1, NOS3, NOSIP, NOTCH3, NPAS2, NPR3, NR1I2, NSG1, NSUN6, NTM, NTNG2, NTRK2, NUDCD1, NUDT4, NUMA1, NUP37, NUP62, NVL, NWD1, ODAD1, OMP, ONECUT3, OPCML, OR51E2, OTOF, OTUD7A, OTX1, OVOL2, P2RX4, P4HB, PABIR2, PACS1, PACSIN1, PADI4, PAFAH1B1, PAIP2, PAK4, PALD1, PANK3, PAPOLA, PAQR5, PARP11, PARP4, PARVG, PASK, PAX4, PAX7, PCCA, PCGF3, PCNT, PCSK6, PCSK9, PDCD6, PDCD6IP, PDE8A, PDIA2, PEPD, PER2, PEX5L, PFKL, PGLYRP2, PGM3, PHACTR3, PHF2, PHF8, PHYKPL, PIK3C3, PIP4K2A, PKD1L1, PKN1, PKP1, PKP3, PLEKHA1, PLEKHA6, PLEKHF2, PLET1, PLG, PLGRKT, PLIN5, PLPBP, PLPPR3, PLXNA1, PLXNA4, PNPLA7, POLE, POLR1D, POLR2A, POLRMT, POU2AF3, POU6F2, PPP1CB, PPP1R12C, PPP1R16A, PPP2CA, PPP2R2C, PRAG1, PRKAA1, PRKCH, PRKCQ, PRKN, PRLH, PRLR, PROM2, PRPF31, PRR12, PRR35, PRR5, PRSS27, PSAT1, PSD2, PSMA4, PSMD13, PSTPIP1, PTBP1, PTBP3, PTCH1, PTGER3, PTK6, PTP4A3, PTPRM, PTPRN2, PTPRS, PTTG1IP, PUM1, PVALEF, PWWP2B, PXMP2, QTGAL, RAB11FIP4, RAB11FIP5, RAB21, RAB37, RAB3B, RAB6B, RAB7A, RABEP2, RABEPK, RABGGTB, RAC3, RALB, RALBP1, RALYL, RANBP3, RANBP3L, RAPGEF6, RARS2, RASA2, RASAL2, RASGRF1, RBBP4, RBM47, RECQL4, RESF1, RET, RFTN2, RHEB, RHOU, RHPN1, RIC1, RNF123, RNF125, RNF126, RNF130, RNF157, RNF2, RNF208, RNF32, RNF8, ROPN1, RPL18A, RPP25, RPS15, RPS6KA3, RRM2, RRP1B, RSPH9, RUSF1, RYR1, S100A10, SAAL1, SACK1A, SACK1H, SAFB2, SAR1B, SCG5, SCIMP, SCN5A, SCNN1B, SCNN1D, SCUBE1, SDF4, SDHAF2, SDK2, SDS, SDSL, SEC16A, SECISBP2L, SEMA4D, SEMA6C, SEPTIN5, SERGEF, SERPINA12, SERPINA5, SERPINA9, SF3B3, SFI1, SFTPB, SFXN2, SH3BGR, SHANK2, SHC2, SHC3, SHISA7, SHQ1, SIM2, SIPA1L3, SIRT2, SIRT5, SIRT6, SKIC3, SLC10A1, SLC15A5, SLC1A4, SLC22A12, SLC25A24, SLC25A26, SLC25A36, SLC26A5, SLC30A4, SLC33A2, SLC36A1, SLC38A8, SLC45A2, SLC4A4, SLC4A5, SLC5A2, SLC6A1, SLC6A3, SLC7A1, SLC7A10, SLC9A2, SLC9A3, SMG5, SMIM24, SMPDL3A, SNAP25, SNX2, SNX24, SNX32, SNX7, SNX8, SORT1, SOX9, SPACA3, SPATA21, SPIC, SPMIP2, SPNS3, SPPL2B, SPSB3, SPTBN4, SPTLC1, SRBD1, SRRM4, SS18, ST14, ST18, ST8SIA5, STAM2, STAP2, STARD3, STK32C, STKLD1, STON2, STRBP, STRN, STX2, STX3, STX4, STXBP2, STXBP6, SUCO, SULT4A1, SUN3, SUN5, SUSD1, SV2C, SYBU, SYCE1, SYK, SYNGAP1, SYNJ1, SYT2, SYT6, TAF2, TAF4, TAF8, TALDO1, TAOK3, TAPT1, TAS1R2, TAS1R3, TASOR2, TATDN3, TBC1D24, TBC1D4, TBL1XR1, TBX2, TBX5, TCEANC2, TCF3, TCF7, TCP10L, TDRD1, TEAD4, TECR, TENM2, TERB1, TFDP1, TG, TGFBI, THBS2, THOC7, THOP1, TIAM1, TIMM9, TLE3, TM9SF3, TMC7, TMEM120A, TMEM132B, TMEM132C, TMEM132D, TMEM175, TMEM221, TMEM238, TMEM255B, TMEM260, TMEM270, TMEM42, TMEM45A, TMEM45B, TMEM72, TMEM79, TMPRSS2, TMPRSS3, TMPRSS6, TMSB10, TMTC3, TNFRSF14, TNFRSF4, TNFSF14, TNNT3, TNS3, TOX4, TP53INP1, TPD52, TRABD2A, TRAP1, TRAPPC6B, TRAPPC9, TRIM36, TRIM4, TRIP12, TRPM2, TRPM8, TRPV4, TSC22D1, TSEN2, TSHZ1, TSHZ2, TSLIG1, TSNARE1, TSPAN12, TSR3, TTC13, TTC27, TTLL10, TTLL12, TTYH1, TUBGCP3, TUT1, TUT7, UBE2E3, UBE2F, UBE2I, UBE2J2, UBE2N, UBE2W, UBP1, UCHL3, UCK2, UIMC1, UMOD, UNC13A, UNC5A, UNC5C, UNKL, UPK3A, UROC1, USO1, USP22, USP39, USP43, USP48, USP6NL, UVSSA, VAV1, VPS45, VSTM1, VSTM2B, VWCE, WAPL, WDFY4, WDR19, WDR37, WDR4, WDR45B, WDR82, WFDC8, WHAMM, WNT3A, WNT7A, WRAP53, WTAP, WWC1, WWC3, WWP1, XAB2, YBX1, YIF1B, YWHAZ, ZBED4, ZBTB4, ZBTB49, ZDHHC11, ZDHHC16, ZDHHC20, ZFAND1, ZFPM1, ZMYND15, ZNF454, ZNF652, ZNF709, ZNF777, ZSCAN2, ZSWIM4

Column: 13148_2022_1333_MOESM11_ESM.xlsx-Genelist_of_DhMRs-Unnamed_10
Caption: cancer and urothelial carcinomas (Fig. 3A and Additional file 5: Fig. S5A, Additional file **11**)  Additional file11: Table S3. The signatures of tissue hypo or hyper signatures
Genes (673): AACS, AATF, ABAT, ABCA13, ABCG8, ABLIM2, ABTB3, ACER1, ACTL6B, ACTRT2, ADAMTS12, ADARB2, ADCY8, ADCYAP1R1, ADGRE1, ADGRE5, ADGRG5, ADIG, AHDC1, AJAP1, ALDH3B2, ALOX5, ALPK2, ALX4, ANKMY1, ANKRD24, ANO1, ANO4, AOAH, AP1M2, AP3B2, APEX2, APOBR, ARHGAP22, ARHGAP35, ARHGAP36, ARHGAP40, ARHGAP5, ARHGDIB, ARHGEF16, ARHGEF26, ARMC2, ARNT2, ARSA, ASAP2, ASGR1, ASS1, ATCAY, ATN1, ATP10B, ATP12A, ATP1A2, ATP23, ATP2B2, ATP6V0A4, ATXN2, AZIN1, B4GALNT2, BATF3, BBC3, BCAM, BCL3, BCO1, BEAN1, BFSP2, BICRA, BMP7, BPI, BPIFB2, BPIFB4, BPIFB6, BSND, BSPH1, BTRC, C11orf42, C11orf97, C17orf67, C19orf12, C1QB, C1orf94, C21orf58, C2CD2, C3, C3orf22, CABLES2, CABP1, CACNA1F, CACNA1G, CACNA1I, CACNG2, CACNG4, CALB2, CALML5, CALN1, CALY, CAMK1, CAMK1D, CARD11, CASP14, CASQ1, CCDC12, CCDC57, CCDC60, CCL17, CCR3, CD28, CD300A, CD4, CD5, CDC42BPB, CDC7, CDH22, CDH4, CDH5, CDHR2, CDYL2, CEACAM20, CELF4, CELF5, CELSR1, CEP126, CERS4, CES5A, CFAP77, CFAP99, CHCHD6, CHD3, CHD5, CHIC2, CHRFAM7A, CHST8, CIC, CLDN14, CLEC17A, CLIP1, CLMN, CLXN, CNDP1, CNGB1, COL11A2, COL22A1, COL23A1, COL26A1, COL5A3, COX16, CPAMD8, CPN2, CPNE9, CPT1C, CPT2, CRHR2, CRIPT, CRTAM, CRYBB1, CRYL1, CSK, CST11, CTDSP2, CTNND2, CUX2, CX3CL1, CXXC1, CYP2B6, CYP4F2, CYRIB, DCLK1, DDT, DDTL, DEFB116, DEPTOR, DGKG, DHRS1, DLGAP2, DNAH10, DNAH17, DNAJC3, DNM2, DOCK10, DOCK6, DOP1B, DPH7, DPP6, DRAXIN, DRC7, DSCAM, DTHD1, DTX1, DUSP16, DUSP18, EEF1A2, EFCAB6, EFHC1, ELN, ELOVL2, ELSPBP1, EML2, EPHB2, EPPIN, ERG, ERICH3, ERICH6B, ERP27, ETFA, EVI5L, EXOC3L4, EXOC4, EYA1, EYA2, FAM13C, FAM3B, FAM3D, FAM53A, FAM91A1, FASLG, FBH1, FBLN2, FBN3, FBP2, FCER2, FCMR, FGD3, FGF3, FHIP1B, FLRT1, FRMD4B, FRMPD2, FRS2, FRY, FSCN2, FSD1, FYCO1, FZR1, GABBR1, GABBR2, GABRA5, GABRB3, GABRG3, GABRR3, GAD2, GADL1, GALNT16, GALR1, GCNT2, GET4, GHRHR, GJB7, GLCE, GNA15, GNG7, GOLT1A, GPR137B, GPR139, GPR15LG, GPR173, GPR39, GPSM3, GPT2, GREM2, GRHL2, GRID1, GRIK4, GRIN2A, GRK7, GRM4, GSG1L, GSTT2B, GTF2H3, GTF2IRD1, GUCA2A, GYG2, HAO1, HCCS, HCRTR2, HDGFL2, HECA, HECW1, HHATL, HHLA1, HIF3A, HIVEP2, HIVEP3, HNF1A, HNF4A, HRH1, HS3ST4, HSD17B14, HSDL1, HSH2D, HSPBP1, HYDIN, ICA1, IFITM10, IFT25, IGF2, IGFN1, IGSF21, IGSF9B, IKBKB, IL27, IL2RA, IL31RA, INMT, INS-IGF2, INSR, IPCEF1, IQSEC3, ITGB2, JAKMIP1, JAKMIP3, JPH2, KCNAB2, KCNC1, KCNJ5, KCNJ6, KCNK6, KCNMA1, KCNT1, KCP, KDM4A, KDM4E, KIAA0825, KIF1B, KIFAP3, KISS1, KIZ, KLHL17, KLK1, KLK15, KLK2, KLK5, KLK6, KRT77, KSR2, KTN1, KYNU, LCK, LFNG, LGI4, LHFPL7, LHPP, LIMK2, LMNB1, LMNB2, LMO1, LOC728392, LOXHD1, LPA, LRFN2, LRRC2, LRRC27, LRRC42, LRRC74A, MAEA, MAG, MAGED1, MAN1C1, MAP2K6, MAP4K5, MAP7, MAP7D2, MAPT, MARVELD3, MASP2, MATK, MB, MBD1, MC5R, MCF2L, MCL1, MGAM, MGRN1, MINAR1, MLF1, MLPH, MLXIPL, MON1B, MPPED1, MROH5, MSH2, MTBP, MTCH1, MTCL1, MTSS1, MTUS2, MUC1, MUC16, MUC2, MUC6, MYBPC2, MYO18B, MYO1F, MYO9B, NAA25, NADSYN1, NALF2, NAPA, NCF4, NDUFAF6, NGEF, NGF, NKD2, NKG7, NKIRAS1, NLGN3, NLRC3, NLRP1, NMD3, NOL10, NOP9, NOS1, NPHS1, NSG2, NSUN6, NWD1, OCA2, OGDHL, ONECUT3, OPCML, OTOF, OTUD7A, OVOL2, PADI4, PALM3, PAQR5, PARVG, PAX4, PAX5, PAX7, PBX2, PCBD2, PCED1A, PCGF5, PCP4, PDZD2, PEBP4, PEX5L, PHACTR3, PHF21B, PJA1, PKD1L2, PLA2G4F, PLAUR, PLBD2, PLEKHG2, PLEKHG4B, PLET1, PLG, PLPBP, PLPPR3, PLXNA4, PMM2, PNLIPRP2, PNMA3, POLR2A, POP1, POU2AF1, POU6F2, PPIL2, PPP1R14C, PRCD, PRKAR1B, PRKCQ, PRLH, PRLR, PRR5L, PSAT1, PSD2, PSMD13, PSTPIP1, PTPRE, PTPRN2, PVALEF, QRICH2, RAB2A, RAB40C, RAB8A, RAI1, RAP1GAP, RASAL3, RASGRF1, RBFOX1, RBFOX3, RET, RFTN1, RILPL1, RIMBP2, RIPOR1, RNF19A, RNF213, RNFT2, RPH3AL, RPL15, RPL30, RRM2, RSPH1, RSPO4, RTN4R, RUNX1, RXRG, RYR1, S100A11, SAE1, SAMD5, SARS2, SAXO2, SAXO5, SCIN, SCN10A, SCNN1B, SCOC, SDSL, SEC14L3, SEMA4D, SEMA6B, SERPINA12, SERPINA5, SERPINA9, SERPINB1, SEZ6L, SH2B3, SH3BGR, SH3TC1, SHISA6, SHISA7, SHISA9, SIK1, SIN3B, SIRT5, SIRT6, SKIL, SLC10A1, SLC13A4, SLC19A1, SLC22A12, SLC25A13, SLC26A5, SLC4A5, SLC4A7, SLC6A11, SLC6A20, SLC6A3, SLC8A2, SLC9A5, SMIM17, SMIM24, SNPH, SNX30, SNX32, SPATS2, SPI1, SPINK5, SPPL2B, SPTBN4, SRL, SRRM4, ST3GAL4, ST6GALNAC5, ST8SIA5, STAP2, STIM2, STK10, STT3B, STX18, STX3, SUCO, SUN2, SUN3, SUN5, SV2C, SYCE1, SYK, SYT3, SZT2, TAFA5, TAS1R2, TBC1D14, TBC1D16, TBL1X, TBX5, TCERG1L, TCP10L, TECTA, TG, THUMPD3, TIAM1, TM4SF18, TM6SF1, TM9SF3, TMC6, TMEM119, TMEM132B, TMEM132C, TMEM132D, TMEM169, TMEM238, TMEM270, TMEM51, TMEM72, TMPRSS6, TMSB10, TNFRSF8, TNFSF9, TOM1, TP53INP1, TP73, TPCN1, TPO, TRABD2A, TRAF3IP3, TRAFD1, TREML2, TRIB1, TRIM29, TRIM46, TRIM69, TRPV3, TRPV4, TRPV6, TRRAP, TSPAN17, TTLL2, TTYH1, UBASH3A, UBE2I, UBE2QL1, UBR5, UMODL1, UNC13A, UNC5A, UNC5C, UPK3A, UQCR11, UROC1, USP43, USP49, VAV1, VIPR1, VSTM1, VSTM2A, VSTM2B, VWC2, VWCE, WDFY4, WDR25, WDR35, WDR4, WDR93, WFDC8, WIZ, WNK2, WNT2, WNT3A, WNT7A, WNT7B, WSB2, WSCD2, XBP1, YIF1B, ZFP36L2, ZFP37, ZFYVE28, ZG16B, ZNF331, ZNF444, ZNF454, ZNF536, ZNF570, ZNF574, ZNF691, ZNF71, ZNF83, ZNF841, ZSWIM4

Column: 13148_2022_1333_MOESM11_ESM.xlsx-GSVA_score_of_tissues-Supplemental_Table_3B_ssGSEA_score_of_correspond_gene_lists_of_each_genitourinary_tissues
Caption: cancer and urothelial carcinomas (Fig. 3A and Additional file 5: Fig. S5A, Additional file **11**)  Additional file11: Table S3. The signatures of tissue hypo or hyper signatures
Genes (9): CD1D, CD70, CDKN2A, DTHD1, ELOVL2, GPR15LG, NETO2, PIK3R6, TNFSF14

Column: 13148_2022_1333_MOESM11_ESM.xlsx-GSVA_score_of_tissues-Unnamed_3
Caption: cancer and urothelial carcinomas (Fig. 3A and Additional file 5: Fig. S5A, Additional file **11**)  Additional file11: Table S3. The signatures of tissue hypo or hyper signatures
Genes (10): ARL2, ASPNAT, CHL1, NHLRC4, PDZRN3, POMT1, PRSS8, SLC25A33, SLC30A2, ZNF488

Column: 13148_2022_1333_MOESM11_ESM.xlsx-GSVA_score_of_tissues-Unnamed_7
Caption: cancer and urothelial carcinomas (Fig. 3A and Additional file 5: Fig. S5A, Additional file **11**)  Additional file11: Table S3. The signatures of tissue hypo or hyper signatures
Genes (9): CTNND2, DTX1, KCNC2, KLK15, LMNB1, MYC, NICOL1, TMEM238, TMSB10

Column: 13148_2022_1333_MOESM11_ESM.xlsx-GSVA_score_of_tissues-Unnamed_10
Caption: cancer and urothelial carcinomas (Fig. 3A and Additional file 5: Fig. S5A, Additional file **11**)  Additional file11: Table S3. The signatures of tissue hypo or hyper signatures
Genes (10): ARL4D, ASCL2, CD200, CNN1, DOK4, ISYNA1, PLCD3, S100A6, SNAI2, VCL

Column: 13148_2022_1333_MOESM11_ESM.xlsx-GSVA_score_of_tissues-Unnamed_14
Caption: cancer and urothelial carcinomas (Fig. 3A and Additional file 5: Fig. S5A, Additional file **11**)  Additional file11: Table S3. The signatures of tissue hypo or hyper signatures
Genes (9): GJB7, KLK5, LMNB1, RSPO4, S100A11, SLC25A13, WNT2, WNT7A, ZNF574

Column: 13148_2022_1333_MOESM11_ESM.xlsx-GSVA_score_of_tissues-Unnamed_17
Caption: cancer and urothelial carcinomas (Fig. 3A and Additional file 5: Fig. S5A, Additional file **11**)  Additional file11: Table S3. The signatures of tissue hypo or hyper signatures
Genes (10): CACNA1H, CCDC25, CHMP3, LONRF2, MT1A, MUSTN1, NFIB, RANBP3L, SARAF, SLIT2

Column: 13148_2022_1333_MOESM9_ESM.xlsx-RT-qPCR_primers-Supplemental_Table_1A_List_of_RT-qPCR_primer
Caption: SYBR FAST PCR master mix (Vazyme, #Q712-02) on a Multiplex Quantitative PCR System (Bio-Rad CFX**9**)  Additional file9: Table S1. The primers of hMeDIP-qPCR and RT-qPCR
Genes (12): ALDH1A1, BMI1, CABLES2, CARD14, GAPDH, LUC7L3, NVL, PROM1, RHOU, TTC13, ZFPM1, ZSWIM4

Column: 13148_2022_1333_MOESM9_ESM.xlsx-hMeDIP-qPCR_primers-Supplemental_Table_1B_List_of_hMeDIP-qPCR_primer
Caption: SYBR FAST PCR master mix (Vazyme, #Q712-02) on a Multiplex Quantitative PCR System (Bio-Rad CFX**9**)  Additional file9: Table S1. The primers of hMeDIP-qPCR and RT-qPCR
Genes (9): CABLES2, CARD14, LUC7L3, NVL, RHOU, TTC13, WNT7B, ZFPM1, ZSWIM4
